Gene lists read by software from the paper's tables and supplementary files (Rummagene). Names were converted to human gene symbols, whatever the organism studied; row order is not kept.

Genes (56): P4HA1, PPP1R3C, GBP2, CNGB1, OPTN, LCK, ARSI, BIN1, HSPA1B, TSC22D3, BHLHE40, MAFF, GDF15, EFNA1, LIM2, SLC12A3, RGCC, CGNL1, PDE2A, PPFIA4, PPP1R3B, SLC2A3, INSIG2, COXFA4L2, CREBRF, CCL20, LGALS9, PFKFB4, RORA, TBX15, TXNIP, PLSCR4, FOS, ALDOC, AMPD3, YPEL3, CITED2, SERINC2, RNF183, FILIP1L, PHF21A, CYP26A1, FAM110C, DUSP5, LSP1, SHC3, ALDOA, RASD1, LOX, IGLON5, CDA, SYNGR3, MYO3B, PTPRH, LURAP1L, PIM1
Column: 41598_2022_11641_MOESM3_ESM.xlsx-hsa-mir-335-5p-Label
Caption: are shown in Fig. S5b with literature citations (full list is available in Table **S2**)  Supplementary Information 3

Genes (34): RGCC, PDGFB, CAV1, PFKFB3, PLOD2, PDK1, GLRX, JUN, ADM, LOXL2, TMCC1, HSD17B2, PLAC8, DNAJC12, PDE4C, CHST15, CREBRF, INHA, PCK1, CA9, DUSP1, ATF3, EMP3, E2F7, RNASET2, RIPK4, ABCA1, NXPH4, GBP2, BTG1, GPRC5A, HECA, IL1R2, PIM1
Column: 41598_2022_11641_MOESM3_ESM.xlsx-hsa-mir-26b-5p-Label
Caption: are shown in Fig. S5b with literature citations (full list is available in Table **S2**)  Supplementary Information 3

Genes (29): PLSCR4, DGAT2, IGFBP3, PTTG1IP, RIPK4, CREBRF, KLF6, HSD17B2, QSOX1, LGR5, FHL2, FSTL3, PIM1, BMP6, ZBED3, AHRR, SERPINE1, SHC3, TUBB2B, DNAH5, SERTAD2, PPP1R3B, CAV1, ELF3, RBM24, SLC43A3, EFNA1, TSC22D3, EHD2
Column: 41598_2022_11641_MOESM3_ESM.xlsx-hsa-mir-124-3p-Label
Caption: are shown in Fig. S5b with literature citations (full list is available in Table **S2**)  Supplementary Information 3

Genes (24): PPP1R3B, PDE4C, JUN, IER3, SERTAD2, MMP3, HK1, HECA, KLF11, CPT1A, KLF6, CLIP4, PDGFB, TXNIP, RORA, E2F2, CAV1, QSOX1, ABCA1, POLQ, DUSP8, CREBRF, FXYD5, EGLN3
Column: 41598_2022_11641_MOESM3_ESM.xlsx-hsa-mir-93-5p-Label
Caption: are shown in Fig. S5b with literature citations (full list is available in Table **S2**)  Supplementary Information 3

Genes (23): PPP1R15A, RORA, ATF3, FXYD5, ZBED3, IGFBP3, KLF6, CLIP4, CAV1, E2F2, CPT1A, POLQ, HECA, IER3, TXNIP, OPTN, QSOX1, PDE4C, PDGFB, PPP1R3B, EGLN3, ABCA1, TMSB10
Column: 41598_2022_11641_MOESM3_ESM.xlsx-hsa-mir-17-5p-Label
Caption: are shown in Fig. S5b with literature citations (full list is available in Table **S2**)  Supplementary Information 3

Genes (20): PLSCR4, SOCS3, BHLHE40, CPT1A, TXNIP, ARG2, JUN, GPRC5A, SYT11, CREBRF, PIM1, EIF1, MAFK, TMCC1, SLC2A3, GLRX, LURAP1L, HSPA1B, E2F7, CLIP4
Column: 41598_2022_11641_MOESM3_ESM.xlsx-hsa-mir-16-5p-Label
Caption: are shown in Fig. S5b with literature citations (full list is available in Table **S2**)  Supplementary Information 3

Genes (18): ABCA1, IER3, PDGFB, CPT1A, E2F2, QSOX1, PDE4C, CAV1, HECA, KLF6, HSPA1B, EGLN3, TXNIP, FXYD5, PPP1R3B, RORA, POLQ, CLIP4
Column: 41598_2022_11641_MOESM3_ESM.xlsx-hsa-mir-106b-5p-Label
Caption: are shown in Fig. S5b with literature citations (full list is available in Table **S2**)  Supplementary Information 3

Genes (18): CLIP4, POLQ, RORA, ABCA1, PDGFB, PPP1R3B, CAV1, PGK1, IER3, QSOX1, TXNIP, PDE4C, CPT1A, HECA, FXYD5, KLF6, E2F2, EGLN3
Column: 41598_2022_11641_MOESM3_ESM.xlsx-hsa-mir-20a-5p-Label
Caption: are shown in Fig. S5b with literature citations (full list is available in Table **S2**)  Supplementary Information 3

Genes (16): SERPINE1, CGNL1, LOXL2, EEF1A2, FAM110C, PIM1, LEAP2, CLIP4, POLQ, FAM111B, PDE2A, HNF1B, FOS, E2F8, CAV1, HBEGF
Column: 41598_2022_11641_MOESM3_ESM.xlsx-hsa-mir-192-5p-Label
Caption: are shown in Fig. S5b with literature citations (full list is available in Table **S2**)  Supplementary Information 3

Genes (15): KDM3A, SERTAD2, MPP2, JUNB, AXL, CREBRF, EEF1A2, PDK1, HIVEP2, FOS, JUN, CPT1A, RORA, SOCS3, E2F2
Column: 41598_2022_11641_MOESM3_ESM.xlsx-hsa-mir-155-5p-Label
Caption: are shown in Fig. S5b with literature citations (full list is available in Table **S2**)  Supplementary Information 3

Paper: PMC9107483
